Paper: PMC7136565
Gene lists read by software from the paper's tables and supplementary files (Rummagene). Names were converted to human gene symbols, whatever the organism studied; row order is not kept.

Column: Table_1.docx-0-genes
Caption: the validation cohort. The detailed clinicopathological information of the validated cohort was summarized in **Supplementary Table S1**  The results of univariate Cox analysis. HR, hazard ratio  Click here for additional data file
Genes (7): SLC26A7, BIRC7, CDH16, TREM1, LIPH, LPAR5, RDH5

Column: fgene-11-00294.nxml--genes
Caption: identified 51 DNA methylation-driven genes of which 46 were hypomethylated while 5 were hypermethylated (**Table 1**)  Methylation-driven genesRAET1ESERPINA1LPAR5RDH5TREM1LIPHLRP4COL8A2DCSTAMPLGALS1TMEM173MUC21CTXN1LONRF2AHNAK2AK1ABTB2CDSNSCELS100A16PLAUCDH16TMEM40MYBPHLPDZK1IP1BPIFB1RIN1MYO1GTGM1ALOX15BLAMB3TMEM100CD3GLINC00607SLC26A4SLC1A5DUSP5BIRC7S100A10CD151VTCN1NAPSAKLK11EPPK1SGCDBASP1S100A4SLC26A7TMEM105C1orf116EPHA4
Genes (49): LONRF2, EPPK1, S100A4, C1orf116, KLK11, SLC26A4, SCEL, PLAU, DUSP5, EPHA4, BASP1, RIN1, TMEM40, S100A16, BIRC7, LGALS1, MYO1G, RAET1E, SERPINA1, STING1, SLC26A7, ALOX15B, ABTB2, MUC21, RDH5, DCSTAMP, LRP4, CDSN, AHNAK2, SGCD, CTXN1, TGM1, SLC1A5, PDZK1IP1, TREM1, VTCN1, CD151, NAPSA, COL8A2, S100A10, LIPH, AK1, CDH16, BPIFB1, MYBPHL, LAMB3, LPAR5, TMEM100, CD3G
